Paper: PMC4144343
Gene lists read by software from the paper's tables and supplementary files (Rummagene). Names were converted to human gene symbols, whatever the organism studied; row order is not kept.

Column: DataSheet5.XLSX-Sheet1-Unnamed_1
Caption: cis-associations from controls were found in the analysis of the combined cohort (Supplementary Table **S5**)  Click here for additional data file
Genes (2086): A1CF A4GALT AADAC ABCA1 ABCA3 ABCA5 ABCA8 ABCB1 ABCB8 ABCC10 ABCC2 ABCC4 ABCC8 ABCG4 ABL2 ABLIM3 ABTB1 ACAA2 ACADS ACER3 ACKR5 ACOT12 ACOT13 ACOT4 ACP2 ACP4 ACRV1 ACSBG1 ACSM1 ACSS1 ACVR2B ACY1 ACY3 ADA2 ADAM33 ADAM8 ADAMTS17 ADAMTSL2 ADAR ADCY2 ADCY3 ADGRA2 ADGRG6 ADIG ADPRHL1 ADRA1D ADRA2B ADRB2 AEN AFF3 AFG2B AGA AGAP4 AGBL2 AGMAT AGT AGTR1 AGXT AHCTF1 AHCYL1 AHNAK AHR AHSG AIFM2 AIM2 AIMP1 AIRIM AKIRIN1 AKR1C1 ALDH3A1 ALG1 ALG14 ALKBH1 ALKBH4 ALKBH7 ALOX12 ALOX5 AMBP AMDHD1 ANAPC4 ANG ANGPT4 ANGPTL2 ANGPTL6 ANK1 ANK3 ANKLE1 ANKRD40CL ANKRD9 ANO7 ANXA11 ANXA7 ANXA8 AOAH AP1G2 AP1S3 AP2M1 APBA2 APCDD1 APH1B APLNR APLP2 APMAP APOA1 APOA4 APOB APOBEC1 APOBEC4 APOC2 APOE APOL6 APPBP2 APTX AQP10 AQP11 AQP12A AQP3 AQP5 ARC ARHGAP25 ARHGAP27 ARHGEF10L ARHGEF11 ARL3 ARPC4 ARPP21 ARRDC1 ARRDC2 ARSB ARSG ARSK ART3 ARTN ARVCF ASAP1 ASB13 ASB16 ASB2 ASB4 ASCL3 ASH2L ASRGL1 ASTN2 ATAD3A ATF3 ATG10 ATN1 ATP10A ATP2A1 ATP2C1 ATP5MC2 ATP5ME ATP6V0A1 ATP6V0A2 ATP6V1B2 ATP8A2 ATR AURKA AVL9 B3GALNT1 B3GNT3 B3GNT4 B4GALNT2 BAALC BAG4 BAK1 BAMBI BANP BASP1 BATF BATF2 BBS4 BCAS1 BCAT2 BCL10 BCL2 BCL2L1 BCL3 BDH1 BECN1 BHMT BIK BLOC1S3 BLVRA BMP1 BMS1 BNC1 BNIP2 BOD1 BOD1L1 BOK BPIFA2 BPIFB4 BRCA1 BRD8 BRK1 BROX BTBD6 BTG1 BTN3A2 BTNL2 BUB3 C11orf16 C14orf39 C14orf93 C1QC C1QL1 C1QTNF3 C1orf116 C1orf122 C1orf174 C1orf94 C20orf141 C22orf15 C22orf31 C3orf52 C3orf62 C4B C6orf89 C8G C8orf34 C9orf78 CA2 CA3 CA8 CABP5 CACHD1 CACNA1S CALCA CALCB CALCOCO2 CALR3 CAMKK1 CAMP CAND1 CAPS2 CAPSL CARD10 CARD9 CARHSP1 CARM1 CARS1 CASKIN2 CASP1 CASQ1 CATSPER1 CAV2 CAVIN2 CAVIN3 CBR1 CCDC17 CCDC32 CCDC38 CCDC63 CCDC7 CCDC74B CCDC8 CCHCR1 CCL16 CCL25 CCNA2 CCNC CCND1 CCNDBP1 CCNG1 CCR1 CCT8L2 CD101 CD151 CD160 CD163 CD1A CD1D CD1E CD244 CD27 CD274 CD300LF CD302 CD38 CD3G CD44 CD82 CDA CDC16 CDC42EP2 CDC42EP5 CDCA2 CDCA8 CDCP1 CDH1 CDH13 CDH6 CDHR5 CDIPT CDK14 CDK15 CDK18 CDK5R1 CDKL1 CDKN1A CDKN2A CDKN2B CDKN3 CDSN CEACAM4 CELA1 CELA2B CEND1 CENPB CENPH CEP41 CEP83 CEP85L CEPT1 CETP CFAP206 CFAP44 CFAP46 CFLAR CHAD CHCHD10 CHCHD6 CHD1L CHD8 CHEK1 CHFR CHGA CHI3L1 CHI3L2 CHID1 CHMP1A CHMP5 CHMP7 CHPT1 CHRDL2 CHRM2 CHRNA10 CHRNA3 CHRNA5 CHRNA9 CHRND CHRNE CHRNG CHST13 CIB2 CIITA CILK1 CIMAP1C CIMAP2 CIMAP3 CITED4 CKMT1B CLCA2 CLCNKB CLDN12 CLDN15 CLEC12B CLEC14A CLEC7A CLIP3 CLN3 CLN8 CLOCK CLPS CLTCL1 CLUL1 CMTM2 CMTM3 CMTR1 CNFN CNGA1 CNMD CNN1 CNNM1 CNNM2 CNTNAP4 COA7 COIL COL11A2 COL1A2 COL23A1 COL4A2 COL9A1 COLEC11 COLGALT1 COMMD4 COMMD9 COPRS COQ3 CORO7 COX10 COX4I2 COX6A2 COXFA4 COXFA4L3 CPA1 CPE CPQ CPZ CR1 CR2 CRABP1 CRCT1 CREB3 CREB3L3 CREG1 CRELD2 CREM CRIP1 CRIP2 CRIP3 CRIPT CRX CRYGD CRYZ CSDC2 CSF2RB CSF3R CSGALNACT1 CSMD1 CSNK1G1 CSRP3 CST1 CST11 CST2 CST8 CSTB CSTPP1 CTBS CTDSP2 CTH CTNNA1 CTNNBIP1 CTNNBL1 CTNND1 CTR9 CTSF CTSH CTSK CTSW CTSZ CTTNBP2 CUL3 CXCL5 CYB561 CYB561D1 CYB5R1 CYB5R3 CYBA CYFIP1 CYP11B2 CYP17A1 CYP1A1 CYP1A2 CYP26C1 CYP4B1 CYP4F11 CYP4F2 CYP4F3 CYP4Z1 CYTH4 DAB2 DAB2IP DAD1 DAXX DBNDD2 DBP DCAF12 DCAF4 DCDC1 DCDC2 DCHS2 DCPS DCTN1 DCTN5 DDAH2 DDB2 DDR1 DDX10 DDX27 DDX42 DEF6 DEFA6 DEFB1 DEFB119 DEFB127 DEFB129 DENND2B DENND3 DHDH DHRS4 DHRS4L2 DHRS7B DHX35 DHX37 DHX58 DHX8 DHX9 DIRAS3 DISC1 DISP2 DKK2 DKK4 DLG1 DLG5 DMBT1 DMKN DMP1 DMPK DMXL2 DNAI4 DNAJB1 DNAJB7 DNAJC15 DNAJC21 DNAJC5B DNALI1 DNHD1 DNMT3A DNTTIP1 DNTTIP2 DOCK8 DPEP3 DPP4 DPP6 DPYSL4 DRC2 DRC4 DRD4 DSC1 DSG2 DSG3 DTWD1 DVL2 EAPP EBF3 EBPL ECD ECH1 ECHDC2 ECHDC3 ECI1 ECRG4 EDDM3B EDN2 EEIG1 EFCAB13 EFCAB14 EFCAB3 EFNA5 EGLN1 EHF EIF2AK2 EIF4A3 EIF5A ELAC2 ELAVL1 ELN ELOVL2 ELP2 ELSPBP1 EMC3 EMG1 EMILIN2 EMP2 ENO1 ENOSF1 ENTPD3 ENTREP3 EOGT EPAS1 EPB41 EPB42 EPC1 EPG5 EPHA1 EPHA3 EPHB1 EPHX1 EPHX2 EPS8L1 EPSTI1 ERBB2 ERBB4 ERCC2 ERCC5 ERCC6 ERGIC1 ESR1 ESRRB ESYT3 ETV7 EVC2 EXO1 EXOSC9 EYA4 F11R F13A1 F2RL2 F2RL3 F3 F5 FAAH FAAP20 FABP2 FAM111A FAM111B FAM120AOS FAM13A FAM177A1 FAM222A FAM89B FANCC FANCD2 FANCD2OS FANCE FANCF FANCG FASTK FAXDC2 FBLN2 FBN3 FBP1 FBXO27 FBXO44 FBXO5 FCER1G FCER2 FCGR3A FCGR3B FCRL4 FDX1 FEN1 FES FGD2 FGF1 FGF11 FGF14 FGF19 FGF22 FGF23 FGF4 FGFBP1 FGFRL1 FHIP2B FIGNL1 FKBP10 FKBP2 FKRP FLG FLI1 FLRT1 FLVCR2 FMOD FN3K FN3KRP FNDC7 FNDC8 FNTA FOLH1 FOLR3 FOSL2 FOXJ1 FOXJ3 FOXL1 FOXN3 FOXS1 FRK FRZB FST FUCA1 FUOM FUT2 FUT7 FXYD2 FXYD5 FXYD6 FXYD7 FZD6 GAB1 GABRA2 GABRB2 GABRB3 GALC GALM GALNT18 GALNTL5 GALR1 GAPDHS GARIN1B GARIN6 GATA4 GATAD2A GBE1 GBP4 GCC1 GCC2 GCK GDF10 GDF15 GDF5 GDPD4 GDPD5 GET4 GFPT1 GFRA4 GGT1 GHDC GHRH GINS2 GJB4 GJB7 GJD4 GLB1 GLT8D1 GLT8D2 GLUL GMEB1 GMEB2 GMFB GMPR GNAS GNB5 GNE GNG12 GNG4 GNL3 GNMT GNRHR GOLIM4 GOLM1 GOLT1A GP2 GPA33 GPBP1L1 GPC2 GPNMB GPR146 GPR157 GPR176 GPR31 GPR4 GPR42 GPR45 GPR85 GPR87 GPX3 GRB10 GRB7 GRIK4 GRIP1 GRK6 GRM6 GRSF1 GSDMB GSTM2 GSTM5 GSTP1 GTF2A2 GTF2F1 GTF3C1 GUCA2B GUCY2C GYPC GZMA H2AC6 H2BC3 H3-3B H4C13 H4C4 H6PD HAAO HADHB HAPLN1 HAS1 HAUS6 HBA1 HBE1 HBZ HCRT HCRTR2 HDAC9 HDHD3 HEBP2 HELB HELZ HERC1 HES6 HEXIM1 HGS HIBADH HIPK4 HK3 HLA-A HLA-B HLA-C HLA-DMA HLA-DOB HLA-DPA1 HLA-DPB1 HLA-DQB1 HLA-DQB2 HLA-DRA HLA-E HLA-F HLCS HMGCL HMGN1 HMOX2 HNRNPL HOGA1 HOXA10 HOXA2 HOXB6 HP HPCAL1 HPDL HPGD HPR HPS4 HRC HROB HSD17B1 HSD17B11 HSD17B12 HSD17B14 HSD17B3 HSD3B7 HSPA12B HSPA1A HSPA1L HSPB3 HSPB6 HSPG2 HTATIP2 HTR2A HTR3A HTR5A HTR6 HYAL2 HYOU1 ICMT IER5 IFI16 IFIT5 IFNA4 IFNA6 IFNGR1 IFNL3 IFT22 IFT80 IGDCC3 IGF1 IGF2 IGFALS IGFBP1 IGSF11 IL11RA IL12A IL13 IL15RA IL17B IL1RAP IL1RN IL21R IL2RA IL3 IL32 IL38 IL4I1 IL6 IMPDH1 INF2 INO80C INS INSL3 INTS10 INTS7 IQCF2 IQGAP2 IRAG2 IRF5 IRF6 IRF7 IRS1 IRX3 ISCU ISL2 ISYNA1 ITGA7 ITGB3 ITGB5 ITIH4 ITLN1 ITPR2 IVL JAK2 JAKMIP1 JAKMIP3 JAM2 KANK1 KANK2 KANSL1 KAT6B KATNBL1 KCNA1 KCNAB1 KCNAB2 KCNE1 KCNE3 KCNH3 KCNH5 KCNIP1 KCNIP3 KCNJ5 KCNK10 KCNK13 KCNK17 KCNK4 KCNMB4 KCNQ1 KCNQ5 KCTD14 KCTD18 KCTD8 KDF1 KDM8 KHDRBS2 KHDRBS3 KHNYN KIAA0040 KIAA1191 KIF1A KIF25 KIF5A KIF5B KIT KLF11 KLF13 KLF14 KLF17 KLHDC7A KLHDC7B KLHL20 KLHL28 KLHL3 KLK10 KLK11 KLK12 KLK5 KLK7 KLRB1 KLRC1 KLRK1 KNG1 KRT10 KRT23 KRT31 KRT34 KRT6A KRT6B KRT6C KRT8 KRTAP11-1 KRTAP17-1 KRTAP5-9 KRTCAP3 KRTDAP KTN1 L1TD1 L2HGDH LAMC1 LAMC2 LAMTOR5 LANCL1 LANCL2 LAPTM5 LARGE1 LAX1 LBP LCA5L LCE1A LCE1B LCE1C LCE1E LCE1F LCE2A LCE2B LCE2C LCE2D LCE3A LCE3D LCE4A LCLAT1 LCMT2 LCN6 LCTL LDB2 LDHAL6A LDHC LGALS1 LGTN LHFPL2 LHPP LHX3 LILRA3 LIMK1 LIN37 LLGL2 LMAN2L LMBR1 LMCD1 LONRF2 LPA LPAR2 LPAR3 LPIN1 LPL LRG1 LRMDA LRP1 LRP11 LRRC34 LRRC3B LRTM1 LSM5 LTA LTA4H LXN LY6D LY75 LYAR LYN LYPD5 LYSMD4 MACF1 MACROH2A1 MAD2L2 MADCAM1 MALL MALT1 MAMDC2 MAN2A2 MANSC1 MAP2K3 MAP2K5 MAP3K20 MAP7 MAPK12 MAPK13 MAPK8 MAPK8IP3 MAPKAP1 MAPKAPK3 MAPRE1 MAPT MARVELD3 MAT1A MAZ MBD1 MBD4 MBL2 MBNL1 MBTD1 MC1R MC2R MC5R MCCC2 MCF2L MCHR1 MCM5 MDK ME1 ME3 MED21 MELTF MERTK MESP1 MEST METAP2 METTL27 MFAP2 MFGE8 MFRP MGMT MGST1 MGST2 MIA2 MIEF2 MISP MIXL1 MLC1 MLIP MLLT1 MLLT6 MLNR MLX MMP17 MMP21 MMP24 MMP3 MMP7 MND1 MNX1 MOB3C MOG MORF4L1 MOV10L1 MPC1 MPG MPHOSPH10 MPLKIP MPO MPP2 MPZL2 MR1 MREG MRPL1 MRPL15 MRPL16 MRPL18 MRPL28 MRPL36 MRPL41 MRPL48 MRPL49 MRPL51 MRPL9 MRPS17 MRS2 MS4A1 MS4A3 MS4A6A MS4A7 MSH4 MSMO1 MSX1 MSX2 MT1A MT1E MT1X MTARC2 MTCH1 MTDH MTERF4 MTHFD2 MTHFS MTNAP1 MTO1 MTPAP MTPN MTREX MTRR MTUS1 MUC1 MUC4 MYBPH MYH11 MYH2 MYH3 MYH6 MYL11 MYLK MYO1A NAALAD2 NAB1 NADSYN1 NAGA NAGS NAMPT NANP NAP1L1 NAPEPLD NAPRT NAT8 NCOA3 NDC80 NDFIP1 NDST2 NDUFA13 NDUFA3 NDUFA7 NDUFAF1 NDUFAF6 NDUFB8 NDUFS1 NDUFV1 NEDD4 NEK9 NES NEURL1 NEUROD6 NFATC4 NFKBIE NFKBIZ NGB NHERF2 NHLRC1 NIPA1 NIPAL3 NIPSNAP1 NKAIN4 NKX3-1 NLRP6 NMB NME1 NME3 NME8 NMNAT3 NMU NMUR1 NOL10 NOP56 NOS1AP NOS2 NOS3 NOSIP NOX4 NPHS2 NPL NPM3 NPPA NPPB NPRL2 NQO1 NR1H3 NR1I3 NR2C1 NRAP NRXN1 NRXN3 NSD3 NSRP1 NSUN4 NT5C2 NTF4 NTRK2 NUCB1 NUDT1 NUDT12 NUDT14 NUDT2 NUDT4 NUDT8 NUDT9 NUMB NUP153 NUP214 NUP43 NUP50 NUP98 NXNL1 OAF OPN5 OR10H1 OR10H3 OR10J1 OR1N1 OR2L13 OR2W1 OR3A3 OR5P2 ORC3 ORC5 ORM1 ORM2 OSBPL11 OSBPL5 OSCAR OSGEP OSMR OSTF1 OSTM1 OTUB2 OVCA2 OXA1L OXGR1 OXSR1 P2RX4 P2RX5 P4HA2 PAAF1 PABIR1 PABPC3 PADI4 PAEP PAM PAMR1 PAPSS2 PAQR4 PARK7 PARP11 PARP6 PARS2 PAX2 PAX3 PAXBP1 PBRM1 PCDHA13 PCDHAC2 PCDHB13 PCGF2 PCGF3 PCIF1 PCK1 PCSK4 PCSK7 PCSK9 PDCD10 PDCD1LG2 PDCD4 PDE1C PDE4D PDE6B PDGFRA PDIK1L PDLIM2 PDLIM4 PDPN PDX1 PDZK1 PEG10 PELI2 PER1 PEX13 PEX3 PF4 PFKL PGA5 PGAM2 PGLYRP1 PHACTR4 PHLDA1 PHLDB1 PHOX2B PHTF1 PHYH PI3 PIAS1 PICK1 PIDD1 PIERCE1 PIEZO2 PIGC PIGG PIGP PIK3R2 PIPOX PISD PIWIL2 PKDREJ PKHD1 PKLR PKP3 PLA2G4E PLA2G5 PLAA PLAAT3 PLAGL1 PLAT PLD5 PLEK2 PLEKHA4 PLEKHB1 PLEKHF2 PLEKHH2 PLEKHJ1 PLEKHO2 PLIN3 PLOD1 PLOD3 PLPP2 PLPP7 PLSCR2 PMCH PMEPA1 PNISR PNMT PNPO PNPT1 POGLUT1 POLG2 POLR1H POLR2D POLR3K POLRMT POMGNT1 PON1 PON2 PON3 POP1 POPDC2 POPDC3 POT1 PPAN PPCDC PPIE PPM1F PPM1M PPME1 PPP1CA PPP1R1B PPP1R36 PPP2R2B PPP3CC PPP3R2 PPP4R2 PPP6C PRAME PRB4 PRDM1 PRKCB PRKCE PRKD3 PRKN PROCA1 PROKR1 PROZ PRRC2A PRRG4 PRSS22 PRSS23 PRSS55 PRTN3 PSCA PSG1 PSG4 PSG6 PSG9 PSIP1 PSMB9 PSMC5 PSMD4 PSMD5 PSMD6 PSME4 PSMG1 PSPH PTGDS PTGER2 PTGES PTGIS PTGR1 PTHLH PTK2 PTMS PTPA PTPN14 PTPN2 PTPN20 PTPN3 PTPRG PTPRO PTS PUS3 PWP1 PXN PXYLP1 PYGL PYROXD2 PYY QDPR QPCT QSOX1 RAB11FIP2 RAB11FIP4 RAB18 RAB27B RAB32 RAB38 RAB40C RAB42 RAB4B RAB5B RAB5C RABGGTA RAD51C RALBP1 RARRES1 RARRES2 RASA2 RASD2 RASGEF1C RASGRP2 RASSF1 RASSF5 RBFA RBM17 RBMXL1 RBMXL2 RBP1 RCAN1 RCC1 RCN2 RCVRN RECQL4 REEP6 REG1A REG1B RESF1 RETNLB RFC3 RFLNA RGCC RGL3 RGS1 RGS4 RGSL1 RHCG RHD RHOBTB1 RIBC2 RIF1 RIOK1 RIOX2 RIPPLY3 RIT2 RITA1 RNASE1 RNASE3 RNASE6 RNF103 RNF126 RNF135 RNF185 RNF19A RNF216 RNF39 RNF4 RNH1 RNLS ROS1 RPA1 RPF2 RPL14 RPL26 RPL34 RPL36AL RPL37A RPL38 RPL39L RPL9 RPRD1B RPS18 RPS2 RPS3 RRM1 RRS1 RSPH6A RSRP1 RTEL1 RUFY1 RWDD2B RYR1 S100A1 S100A13 S100A3 S100B SACK1A SACK1C SACK1F SACM1L SART1 SBNO2 SCAF11 SCAMP2 SCGB1D1 SCMH1 SCN1B SCN3B SCNN1B SCNN1G SCO1 SCP2 SCRG1 SCRN1 SCUBE2 SDC4 SDSL SEC14L4 SEC22A SEC22C SEC24B SEC61A2 SEC61G SEC63 SECTM1 SELENBP1 SEMA3A SEMA3E SEMA5A SEMA5B SEMA7A SENP1 SERGEF SERPINB1 SERPINB4 SERPINB5 SERPINE2 SERPINF1 SERTAD4 SETD4 SETD6 SETX SF1 SF3B4 SF3B6 SFI1 SFRP1 SFT2D3 SGCD SGCG SGK2 SGK3 SH2D1B SH2D3A SH3BGRL3 SH3RF2 SH3TC2 SHB SHC1 SHMT1 SHOC1 SHROOM1 SIAH2 SIGLEC10 SIGLEC11 SIGLEC5 SIGLEC6 SIGLEC7 SIN3A SIPA1 SIRPB1 SIRPB2 SIRT5 SIRT6 SIX5 SKA1 SLA2 SLC10A1 SLC10A4 SLC11A1 SLC12A6 SLC12A8 SLC15A3 SLC16A12 SLC16A3 SLC16A6 SLC17A3 SLC17A6 SLC22A16 SLC22A6 SLC24A4 SLC25A10 SLC25A24 SLC25A34 SLC25A4 SLC26A11 SLC26A5 SLC29A2 SLC29A3 SLC2A11 SLC30A2 SLC30A9 SLC31A1 SLC35A3 SLC35B3 SLC35D1 SLC35E3 SLC35F5 SLC36A2 SLC37A1 SLC43A2 SLC43A3 SLC44A1 SLC44A3 SLC44A4 SLC46A2 SLC4A3 SLC60A2 SLC67A1 SLC6A3 SLC75A1 SLC7A7 SLC7A8 SLC7A9 SLC9A8 SLCO2A1 SLCO3A1 SLPI SMAD7 SMARCAD1 SMARCAL1 SMPD3 SMPDL3B SNAI1 SNAI2 SNAP23 SNAPIN SNORC SNRNP200 SNRNP48 SNRPB SNX15 SNX16 SNX19 SNX20 SNX4 SNX6 SOCS1 SOCS5 SOFU1 SOS1 SOST SPAG7 SPATA1 SPATC1L SPC25 SPDEF SPEF1 SPG7 SPINK4 SPINT1 SPMIP5 SPOCD1 SPON1 SPON2 SPRR1A SPRR1B SPRR2D SPRR3 SPTSSB SRGAP3 SRPK2 SRSF10 SRSF6 SRXN1 SSUH2 ST6GAL1 ST6GALNAC2 STAC3 STAMBP STBD1 STK24 STK25 STK38 STK39 STOM STRADA STRN STX18 STX6 STYX SUB1 SULF1 SULT1A2 SULT1A3 SULT1C2 SUN1 SUN5 SUSD1 SUSD3 SYK SYN2 SYNC SYNE1 SYNGR1 SYNM SYT1 SYT4 SYT8 TAB1 TACC3 TAGLN TAPBP TARBP1 TAS2R16 TAS2R20 TAS2R3 TAS2R50 TASP1 TAT TBCD TBP TBX3 TBXAS1 TC2N TCERG1L TCF19 TCF20 TCF21 TCF7L2 TCL1B TCP1 TCP11 TCP11L1 TEKT3 TES TESC TEX2 TF TFCP2 TFDP1 TFF3 TFPI2 TGM4 TGM5 THAP3 THAP7 THG1L THRA THSD4 TIAM2 TIMM13 TIMM23 TIMP3 TINAG TIPRL TLCD3A TLCD3B TLE5 TLK1 TLL1 TLR10 TLR4 TLR6 TLR9 TM4SF4 TMCC2 TMED2 TMEM102 TMEM109 TMEM129 TMEM176A TMEM176B TMEM184C TMEM254 TMEM255B TMEM38A TMEM42 TMEM44 TMEM50A TMEM59L TMEM61 TMEM68 TMEM86B TMOD3 TMPO TMPRSS2 TMX1 TNFRSF10A TNFRSF19 TNFRSF1B TNFRSF21 TNFSF12 TNFSF14 TNK1 TNS3 TOMM7 TOP1MT TOR1A TOX2 TP53INP1 TP63 TP73 TPP1 TPP2 TPSB2 TRAF3IP2 TRAF6 TRAK1 TRAPPC12 TRAPPC6A TRIM15 TRIM21 TRIM23 TRIM36 TRIO TRIOBP TRIP10 TRIP11 TRIP12 TRIP6 TRMT1 TRMT112 TRMU TRPA1 TRPC6 TRPM1 TRPM2 TRPM8 TRPV3 TSC1 TSC22D4 TSEN54 TSGA10 TSHB TSHR TSHZ1 TSPAN15 TSPAN32 TSPAN4 TSPO TSPYL5 TSSK2 TTC12 TTC23 TTC3 TTC33 TTLL3 TTPAL TUBA1A TUBB8 TULP2 TWF2 TXN2 TXNDC12 TXNDC17 TXNL4A TXNRD1 TYK2 TYW3 U2AF2 UACA UAP1 UAP1L1 UBASH3A UBE2D1 UBE2F UBE2J2 UBE2U UBE4A UBQLN1 UBR2 UBXN10 UBXN2A UCHL5 UCKL1 UCN UCP1 UGGT2 UGT1A10 UGT3A1 UHMK1 ULBP1 ULBP2 ULK1 UMOD UNC13D UNC5D UNC80 UPF1 UPK1A UPK1B UPK3B UPP1 UQCR11 USF2 USP31 USP33 USP44 USP6 USP8 UTP18 UTP25 VAV1 VEGFC VEPH1 VGLL4 VHL VILL VKORC1L1 VMO1 VNN1 VPREB1 VPREB3 VPS28 VPS33A VTA1 VWA2 VWA7 WARS2 WBP1L WDR33 WDR41 WDR45B WDR7 WEE1 WFDC8 WFS1 WIPI2 WNK2 WNT4 WRAP53 XAF1 XPO7 XPR1 XRCC2 XRCC5 XRCC6 YAP1 YARS1 YME1L1 YTHDF1 ZBTB3 ZBTB40 ZBTB46 ZBTB48 ZBTB6 ZC3H12A ZC3H3 ZC3H7A ZC3H7B ZCCHC17 ZCRB1 ZDHHC11 ZDHHC19 ZEB1 ZFAND3 ZFPM1 ZFYVE1 ZFYVE16 ZHX3 ZKSCAN7 ZMYND10 ZMYND12 ZMYND15 ZNF107 ZNF132 ZNF146 ZNF165 ZNF169 ZNF175 ZNF177 ZNF180 ZNF19 ZNF207 ZNF219 ZNF222 ZNF230 ZNF266 ZNF276 ZNF304 ZNF331 ZNF354A ZNF408 ZNF428 ZNF44 ZNF45 ZNF460 ZNF467 ZNF48 ZNF488 ZNF491 ZNF501 ZNF507 ZNF517 ZNF544 ZNF550 ZNF556 ZNF559 ZNF565 ZNF577 ZNF581 ZNF593 ZNF614 ZNF625 ZNF652 ZNF653 ZNF677 ZNF678 ZNF683 ZNF691 ZNF7 ZNF70 ZNF79 ZNF80 ZNF83 ZNHIT6 ZP2 ZPBP ZSCAN1 ZSCAN10 ZSCAN26 ZSCAN31

Column: DataSheet5.XLSX-Sheet2-Unnamed_1
Caption: cis-associations from controls were found in the analysis of the combined cohort (Supplementary Table **S5**)  Click here for additional data file
Genes (1969): A4GALT AAMDC ABCA1 ABCA3 ABCB1 ABCB4 ABCC10 ABCC11 ABCC4 ABCG1 ABCG4 ABCG5 ABI1 ABLIM3 ACAA2 ACADS ACAP1 ACCS ACOT12 ACOT2 ACOT4 ACOXL ACP1 ACSBG1 ACSM1 ACSM3 ACSS1 ACTA1 ACTL7B ACTN2 ACTR6 ACTRT2 ACVR2B ACY3 ADA2 ADAM19 ADAM2 ADAM33 ADAM8 ADAMTS17 ADD1 ADIPOR1 ADPRHL1 ADRA2A ADRA2B AFF3 AFG2B AGA AGMAT AGT AGTR1 AGXT AHCTF1 AHSG AIFM2 AIM2 AIMP2 AIRE AIRIM AK3 AKAP10 AKR1C1 AKR7A3 AKR7L ALAD ALDH2 ALDH3A1 ALG1 ALKBH1 ALKBH4 ALKBH7 ALOX12 ALX4 AMDHD1 AMPD3 AMY2A ANAPC4 ANGPT4 ANGPTL5 ANGPTL6 ANK1 ANK3 ANKRD11 ANKRD13A ANKRD9 ANO7 ANP32E ANTKMT ANXA11 AOAH AP1G2 AP1S3 AP4B1 APAF1 APBA2 APBA3 APCDD1 APEH APH1B APIP APLNR APLP2 APMAP APOA1 APOA4 APOB APOC2 APOC3 APOE APOL5 APTX AQP11 AQP12A AQP3 AQP5 ARC ARF4 ARHGAP27 ARHGEF11 ARHGEF15 ARL3 ARL4C ARL6 ARMC2 ARPC4 ARPC5L ARSG ARSK ARV1 ARVCF ASAP1 ASB13 ASB16 ASPH ASRGL1 ASTN2 ATF3 ATF5 ATF7IP ATG10 ATIC ATMIN ATN1 ATOSB ATP10A ATP13A4 ATP2A1 ATP2A3 ATP2B4 ATP2C1 ATP5MC2 ATP6V0A1 ATP6V0A2 ATP6V0D2 ATP8A2 ATP9A AURKA AVP AXL AZGP1 B3GALT1 B3GNT4 B4GALT2 B4GALT3 BAALC BAK1 BAMBI BATF BAZ1B BBOX1 BBS4 BCAS1 BCL2 BCL3 BDKRB2 BECN1 BHLHE40 BHMT BICRA BIK BIRC6 BLOC1S3 BLVRA BMP3 BOD1 BOK BPHL BPIFB4 BRD1 BRD4 BRD8 BRK1 BSND BTBD6 BTN2A1 BTN3A2 BTNL2 BTNL9 BUB3 BZW1 C12orf43 C14orf39 C14orf93 C18orf21 C19orf18 C1QL1 C1QTNF3 C1RL C1orf116 C1orf174 C20orf141 C22orf15 C22orf31 C2CD2 C3orf52 C4B C5AR1 C6orf15 C6orf47 C6orf89 C9orf78 CA2 CA8 CACNA1G CACNA1S CACNG2 CACNG6 CALCOCO2 CALD1 CALR3 CALY CAND1 CARF CARTPT CASKIN2 CASP14 CATSPER1 CAV2 CAVIN2 CAVIN3 CBFA2T2 CBLC CCDC17 CCDC178 CCDC183 CCDC185 CCDC191 CCDC25 CCDC38 CCDC47 CCDC63 CCDC7 CCDC88A CCHCR1 CCKAR CCL1 CCL16 CCL2 CCL22 CCL4L2 CCL7 CCN2 CCNA2 CCND1 CCND2 CCNDBP1 CCNT2 CCR1 CCR8 CD14 CD151 CD1A CD1D CD1E CD274 CD2AP CD300LF CD302 CD33 CD3D CD3G CD40 CD44 CD58 CD79A CD96 CDA CDC25B CDC42EP2 CDCA2 CDCA3 CDCA8 CDCP1 CDH1 CDH16 CDH3 CDH6 CDHR5 CDIPT CDK18 CDK5R1 CDK7 CDKN1A CDKN2A CDKN3 CDO1 CDS2 CDSN CEACAM1 CEACAM4 CENPH CENPN CEP41 CEP76 CEP85L CEPT1 CERCAM CETP CFAP107 CFAP44 CFAP46 CFH CHCHD6 CHD1L CHEK1 CHFR CHGA CHI3L1 CHID1 CHMP5 CHMP7 CHN2 CHPT1 CHRAC1 CHRDL2 CHRM2 CHRM5 CHRNA10 CHRNA3 CHRNA9 CHRND CHRNG CHST12 CHST13 CIAO1 CIB2 CILP2 CIMAP1C CIMAP2 CITED4 CIZ1 CKAP4 CKMT1B CLCNKB CLDN1 CLDN11 CLEC12B CLEC1A CLEC2A CLEC4C CLIP3 CLN8 CLOCK CLTCL1 CMC2 CMPK1 CMTM2 CMTM3 CNDP2 CNFN CNGA1 CNIH2 CNMD CNOT6 CNTN4 CNTROB COG1 COG6 COIL COL11A2 COL15A1 COL17A1 COL1A2 COL22A1 COL9A1 COLEC10 COLEC11 COMMD5 COPRS COPS9 COQ3 CORO1C CORO7 COXFA4L3 CPA1 CPA4 CPEB2 CPQ CPZ CR1 CR2 CRCT1 CREB3 CREB3L3 CREG1 CRELD2 CREM CRIP1 CRIP3 CRIPT CRISPLD2 CRX CRYBB2 CRYGD CRYZ CSDC2 CSF1R CSF2RB CSF3 CSF3R CSGALNACT1 CSRNP1 CSRP3 CTBS CTDP1 CTDSP2 CTNNA3 CTNNBL1 CTNND1 CTSB CTSH CTSK CTSW CTSZ CTTNBP2 CTXN1 CUL7 CXCL1 CXCL12 CXCL5 CYB5R1 CYB5R3 CYBA CYC1 CYCS CYFIP1 CYP11B1 CYP17A1 CYP26C1 CYP2D6 CYP2J2 CYP4F11 CYP4F2 CYP4F3 CYRIA CYTH4 CYYR1 DAB2IP DAO DBP DCAF4 DCHS1 DCHS2 DCLK1 DCPS DCTN2 DDAH2 DDHD1 DDOST DDR1 DDX19B DEF6 DEFA5 DEFB1 DEFB119 DEFB129 DENND2B DES DGCR6L DHRS4 DHRS4L2 DHX35 DHX37 DHX38 DHX57 DHX58 DIDO1 DISP2 DLD DLG5 DMKN DMPK DMXL2 DNAI2 DNAI4 DNAJA4 DNAJC1 DNAJC15 DNAJC21 DNAJC4 DNAJC5 DNALI1 DNHD1 DNMT1 DNTT DNTTIP1 DPH1 DPH5 DPM1 DPM2 DPP6 DPP8 DPYSL4 DR1 DRC2 DRC7 DSC1 DSC3 DSG2 DSG3 DSG4 DUS2 DUSP1 DUSP19 DVL2 DYDC1 DYNLRB2 EAPP EBPL ECE1 ECH1 ECHDC2 ECHDC3 ECRG4 EDAR EDN2 EDNRB EEF1A1 EEF2 EFCAB13 EFCAB14 EFCC1 EGLN1 EGLN2 EGR3 EHF EIF2AK2 EIF3M EIF4A3 ELAC2 ELOVL3 ELP3 EMC1 ENDOG ENOSF1 EOGT EPAS1 EPB42 EPC1 EPHA3 EPHB1 EPHX1 EPHX2 EPM2A EPS15 EPX ERBB4 ERCC2 ESAM ESR1 ETAA1 ETV7 EVC2 EXOG F11R F2RL3 F3 F5 FAAP20 FAHD1 FAM107B FAM111A FAM111B FAM131A FAM13A FAM167A FAM167B FAM177A1 FAM222A FAM241B FAM78A FANCD2 FANCD2OS FANCE FANCG FARP2 FAS FAT2 FBLN5 FBN3 FBP1 FBXL16 FBXO44 FBXW5 FCER1G FCGR2A FCGR3A FCGR3B FCRLB FGD2 FGF11 FGF21 FGF23 FGF4 FGFBP1 FGFR2 FHIP2B FHIT FHL2 FIBP FKBP10 FLRT1 FLVCR2 FMOD FN3KRP FNDC3A FNDC3B FNDC5 FNDC7 FNTB FOXB1 FOXJ1 FOXJ3 FOXL1 FOXN3 FOXS1 FRAT2 FRK FRZB FSD1 FSTL3 FUCA1 FUT2 FUT7 FXR1 FXYD2 FXYD4 FZD9 GAB1 GAB2 GABARAP GABRA6 GABRB2 GABRG1 GADD45GIP1 GALC GALM GALNT18 GALNTL5 GALR1 GALT GAPDHS GARIN1B GART GAS2L3 GATA4 GBE1 GBP3 GCC1 GCC2 GCM2 GDAP1L1 GDE1 GDF10 GDPD3 GDPD4 GDPD5 GEMIN7 GFER GFOD1 GH1 GHR GHRH GINS2 GIPC2 GLB1 GLUL GMFB GMFG GML GMPR GNAO1 GNAS GNB5 GNG12 GNGT2 GNL3 GNMT GNRHR GOLM1 GOLT1A GP2 GPA33 GPC2 GPNMB GPR146 GPR152 GPR162 GPR180 GPR26 GPR27 GPR31 GPR37L1 GPR39 GPR4 GPR42 GPR78 GPSM1 GRB10 GRB7 GRIK4 GRIN2B GRM6 GRM7 GRPEL2 GSC2 GSDMB GSTM2 GSTM5 GSTP1 GTF2A2 GTF3C1 GTF3C5 GTF3C6 GUCA2B GUCY2C GZMA H1-0 H2AC4 H2AC6 H3-3B H4C4 H6PD HAAO HADHB HAPLN1 HAS1 HAUS1 HAUS6 HBS1L HBZ HCFC1R1 HCN3 HCRT HEBP2 HERC1 HERC4 HES6 HESX1 HEXIM1 HHAT HHATL HIF3A HINT3 HIVEP2 HK3 HKDC1 HLA-A HLA-B HLA-DMA HLA-DOB HLA-DPB1 HLA-DQB1 HLA-DQB2 HLA-DRA HLA-E HLCS HMBOX1 HMGCL HMGCS2 HMOX1 HMOX2 HNRNPH3 HOGA1 HP HPGD HPR HPS4 HRC HS3ST1 HSD17B1 HSD17B14 HSD17B3 HSD3B1 HSD3B2 HSD3B7 HSF2BP HSPA12B HSPA1B HSPA9 HSPB3 HSPB6 HSPB9 HSPG2 HTATIP2 HTR1E HTR2A HTR3A HTR3E HTR5A HTR6 HYOU1 IARS1 ICMT IDH1 IER3IP1 IFI16 IFITM2 IFITM3 IFNA4 IFNK IFNL3 IFT22 IGDCC3 IGDCC4 IGF2 IGFALS IGSF3 IL10 IL15RA IL17B IL18 IL1RN IL20RA IL21R IL38 IL4I1 IL6 IMPDH1 INO80B INPP4A INPPL1 INS INSL3 INTS15 IPMK IQCF2 IQGAP2 IRAG2 IRAK4 IRF5 IRF6 ISL2 ITGA7 ITGA8 ITGAD ITGAE ITGB2 ITGB3 ITGB4 ITGB5 ITLN1 ITPR2 ITPRIP IVD IVL JAK2 JAKMIP3 KANK1 KANK2 KANSL1 KAT6B KCNA1 KCNC4 KCNE1 KCNE3 KCNF1 KCNG2 KCNH5 KCNH8 KCNIP3 KCNIP4 KCNJ4 KCNJ6 KCNJ9 KCNK16 KCNK17 KCNK5 KCNQ1 KCNQ5 KCTD14 KCTD17 KCTD18 KCTD4 KDF1 KDM4D KHDRBS3 KHNYN KIAA0040 KIAA1191 KIF12 KIF17 KIF1A KIF24 KIF3C KIT KLF11 KLF17 KLF7 KLHDC7A KLHDC7B KLHL11 KLHL8 KLK10 KLK12 KLK15 KLK5 KLK7 KLRC1 KLRD1 KNG1 KPNA3 KRT31 KRT34 KRT6A KRT6B KRT6C KRT72 KRTAP11-1 KRTAP13-3 KRTAP17-1 KRTAP5-9 KRTCAP3 KTN1 L2HGDH LACTB2 LAMC1 LANCL1 LAPTM5 LARP4B LASP1 LATS1 LBP LCE1A LCE1B LCE1C LCE1E LCE1F LCE2A LCE2C LCE2D LCE3A LCE4A LCLAT1 LCN6 LDB3 LDHAL6A LDHC LGALS1 LGTN LHCGR LHPP LHX1 LILRA3 LIMD1 LIMK1 LLGL2 LMAN1L LMAN2L LMNB2 LMO3 LMX1A LPA LPAR3 LPIN1 LPL LRFN5 LRMDA LRP1 LRPAP1 LRRC17 LRRC34 LRRC61 LRTM1 LSM14A LSM5 LTA LTF LTO1 LXN LY6D LY6K LY75 LY96 LYAR LYN MACROH2A2 MAD2L2 MADCAM1 MAFG MAMDC2 MANEA MANSC1 MAP2K3 MAP3K14 MAP7 MAPK12 MAPK13 MAPK8IP2 MAPRE3 MARCO MARK2 MASP1 MASTL MAT1A MATR3 MBD4 MBL2 MC1R MC2R MCF2L MCHR1 MCM10 MCM5 MCMBP MEA1 MEAF6 MED15 MEGF11 MELK MELTF MERTK MESP1 METTL27 MFAP5 MFGE8 MFRP MGMT MGST1 MGST2 MIA2 MIEF2 MIOX MISP MIXL1 MKRN3 MLC1 MLIP MMD MMP11 MMP14 MMP17 MMP21 MMP7 MNX1 MOB3C MON1A MORF4L1 MOV10L1 MPC1 MPRIP MPZL2 MRAP2 MREG MRPL1 MRPL18 MRPL19 MRPL22 MRPL28 MRPL30 MRPL36 MRPL41 MRPL43 MRPL48 MRPL9 MRPS17 MRPS18C MRPS21 MRPS26 MRTFA MS4A3 MS4A6E MSH3 MSH4 MSMO1 MSX1 MT1B MT1F MT1X MTHFD2 MTHFS MTNAP1 MTO1 MTPAP MTURN MTUS1 MYADM MYBPC2 MYBPH MYCBP MYH11 MYH6 MYOC NAALAD2 NADSYN1 NAGA NAMPT NANP NAPRT NAT1 NAT8 NCOA6 NCR1 NDC80 NDRG3 NDST2 NDUFA3 NDUFAF1 NDUFAF6 NDUFS1 NDUFV1 NEDD4 NEIL1 NEK2 NEK9 NEO1 NEUROD6 NEUROG2 NFKBIE NFX1 NFYC NHERF1 NINJ2 NIPSNAP1 NKAIN4 NKD2 NKG7 NKTR NKX3-1 NLRP5 NLRP6 NMBR NME3 NME8 NMNAT3 NMRK2 NMU NNAT NOD2 NOL10 NOX4 NOXO1 NPAS4 NPC1L1 NPM2 NPPA NQO1 NR1H2 NRBP1 NRSN2 NRXN1 NSD3 NT5C1A NT5C2 NT5E NTAQ1 NTRK2 NTSR1 NUCB1 NUDT14 NUDT3 NUDT9 NUP205 NUP214 NUP50 NXNL1 OGDHL OPCML OPRK1 OR10J1 OR1E1 OR1N1 OR2K2 OR2L13 OR2W1 OR5P2 ORC5 ORM1 ORM2 OS9 OSBP OSBPL5 OSCAR OSMR OSTM1 OTUB2 OTUD4 OXA1L P2RX1 P2RX5 P4HA2 P4HTM PAAF1 PACSIN2 PADI3 PADI4 PAH PAMR1 PANK2 PANX3 PAPSS2 PAQR4 PAQR5 PARK7 PARP3 PAXBP1 PBRM1 PCDHA13 PCDHAC2 PCDHB8 PCDHGA12 PCGF2 PCGF3 PCIF1 PCK1 PCSK9 PDCD1 PDCD1LG2 PDCD2 PDCL PDE10A PDE1C PDE2A PDE4D PDE6H PDGFRA PDLIM2 PDLIM3 PDLIM4 PDP1 PDPK1 PDPN PDYN PEG10 PEPD PEX7 PF4 PF4V1 PFKFB3 PFKL PFKM PGAM2 PGLYRP3 PGM1 PGM2 PHACTR4 PHF1 PHF3 PHKG1 PHLDA1 PHLDA2 PHLDB1 PHPT1 PHYH PHYHIP PI3 PIAS1 PICK1 PIDD1 PIEZO1 PIEZO2 PIGH PIGM PIGO PIGR PIK3CD PIM1 PIN1 PIP4K2C PISD PIWIL1 PIWIL2 PKHD1 PKIB PKN1 PKN3 PKP1 PLA2G3 PLA2G4C PLA2G4E PLA2G5 PLAAT2 PLAGL1 PLAT PLCB2 PLEKHA4 PLEKHB1 PLEKHG5 PLEKHH2 PLEKHO2 PLPP2 PLPPR4 PLTP PMAIP1 PMM1 PMM2 PMVK PNISR PNPT1 POLG2 POLR2B POLR2G POLR3A POLR3K POMGNT1 PON1 PON3 POP1 POPDC2 POPDC3 POT1 POU2AF1 POU2F2 POU5F1 PPA2 PPAN PPCDC PPFIA3 PPIC PPIE PPM1K PPME1 PPP1CA PPP1R36 PPP1R3B PPP1R9A PPP2CB PPP3CC PPP3R2 PPP4R2 PPP4R3B PPP6C PRB4 PRDM10 PRELP PREX1 PRKCB PRKCE PRKN PRLHR PRM1 PRNP PROCA1 PROZ PRP4K PRPS1L1 PRR7 PRRC2A PRRG4 PRSS22 PRSS55 PRTN3 PSENEN PSG1 PSG4 PSMB5 PSMC5 PSMD5 PSMG1 PSPH PTGDR2 PTGER1 PTGES PTGR3 PTHLH PTN PTPDC1 PTPN12 PTPN14 PTPN18 PTPN3 PTPN7 PTPRK PTPRO PTS PWWP2B PXMP2 PXYLP1 PYROXD2 PYY QPCT QTRT1 RAB17 RAB38 RAB4B RAB5C RAB8B RABGEF1 RABGGTA RAD23A RAD51C RAD52 RALA RAPGEF1 RARRES1 RARRES2 RARS1 RASA2 RASD2 RASGEF1A RASGEF1C RASSF1 RASSF2 RASSF5 RB1 RBFA RBP1 RCVRN RECQL4 REEP6 RETNLB RETREG2 REV3L RFLNA RFXAP RGS1 RHCG RHD RHOBTB1 RHOBTB3 RIF1 RIMKLA RIPK1 RMDN3 RNASE3 RND3 RNF126 RNF135 RNF149 RNF185 RNF19A RNF217 RNF4 RNF41 RNF43 RNF6 RNF8 RPE RPF2 RPL10A RPL14 RPL15 RPL23 RPL34 RPL37A RPL38 RPL9 RPLP1 RPLP2 RPP25 RPS15A RPS16 RPS2 RPUSD4 RSL1D1 RSL24D1 RSPH1 RSPH6A RSPH9 RTRAF RUNX3 RUSC1 RUSF1 RWDD2B S100A1 S100A13 S100B S1PR3 SACK1A SACK1F SACM1L SAE1 SAP30BP SAPCD2 SARNP SBF1 SBNO2 SCAMP2 SCCPDH SCD SCEL SCGB3A2 SCLY SCMH1 SCML4 SCN1B SCN7A SCP2 SDHAF3 SDSL SEC14L2 SEC14L4 SEC61G SECTM1 SELENBP1 SELP SEMA3A SEMA3B SEMA3E SEMA7A SENP1 SERGEF SERPINA12 SERPINA3 SERPINA4 SERPINB1 SERPINB4 SERPINB5 SERPINC1 SERPINF1 SERPINF2 SESN3 SETBP1 SETD4 SETD6 SETX SEZ6L2 SF3A1 SF3B4 SF3B6 SFI1 SFRP4 SFRP5 SFT2D3 SGCA SGCD SGK2 SGMS1 SGO1 SGPP2 SH2D3A SH2D3C SH3BP2 SHB SHC1 SHMT2 SHOC1 SIAH2 SIGLEC10 SIGLEC6 SIGLEC7 SIRPB2 SIRT5 SIX3 SKAP1 SLA2 SLC10A4 SLC11A1 SLC12A5 SLC16A1 SLC16A3 SLC16A5 SLC16A6 SLC17A3 SLC22A1 SLC22A16 SLC22A17 SLC24A4 SLC25A10 SLC25A24 SLC25A47 SLC26A8 SLC27A2 SLC27A6 SLC2A11 SLC2A14 SLC30A2 SLC30A5 SLC30A9 SLC35B3 SLC35E2B SLC35E3 SLC35F5 SLC37A1 SLC39A12 SLC3A1 SLC43A1 SLC43A3 SLC44A3 SLC44A4 SLC45A3 SLC46A2 SLC5A1 SLC5A8 SLC67A1 SLC6A11 SLC6A20 SLC6A3 SLC75A1 SLC7A11 SLC7A7 SLC7A8 SLC8A3 SLC9A8 SLCO3A1 SLIT2 SLN SMAD3 SMARCAD1 SMARCAL1 SMC2 SMPD2 SMPD3 SMPDL3B SNAI1 SNAPIN SNCG SND1 SNORC SNRNP200 SNRPA SNRPD1 SNRPD3 SNRPN SNUPN SNX16 SNX19 SNX6 SOCS5 SORBS3 SOS2 SOX7 SPA17 SPAG7 SPAST SPATA1 SPATC1L SPC25 SPDYA SPG7 SPI1 SPICE1 SPINK4 SPMIP5 SPOCD1 SPRR1A SPRR1B SPRR3 SPRYD3 SPSB1 SPTB SPTSSB SREBF1 SRF SRP9 SRRT SRSF10 SRSF6 SRXN1 SSC4D SSH3 SST SSUH2 ST3GAL4 ST6GAL1 ST6GALNAC2 STAC3 STAMBP STATH STBD1 STIM1 STIMATE STRADA STRN STXBP1 STYX SULT1A2 SULT1C2 SUN1 SUSD1 SUSD2 SUSD3 SYDE1 SYK SYN3 SYNC SYNE1 SYNE3 SYNGR1 SYNM SYPL1 SYT1 SYT9 TAAR1 TAC3 TACC3 TACR3 TACSTD2 TAF10 TAGAP TAPBP TAPBPL TARBP1 TAS2R20 TAS2R50 TAT TBX5 TBXAS1 TC2N TCF19 TCF20 TCF21 TCL1B TCN2 TECTB TEKT3 TES TESC TEX2 TF TFAP2B TFDP1 TFF3 TFPI2 TGFBR2 TGM1 TGM5 THAP7 THEM4 THG1L THOP1 THRA THRB THSD4 TIGD2 TIMM10 TIMM13 TIMP3 TJP1 TKFC TLCD3A TLE5 TLK1 TLL1 TLR2 TLR4 TLR9 TLX1 TM4SF4 TMC7 TMED2 TMEM109 TMEM127 TMEM129 TMEM176A TMEM222 TMEM258 TMEM42 TMEM44 TMEM74 TMEM86B TMPRSS6 TMX1 TNFRSF10A TNFRSF10B TNFRSF12A TNFRSF19 TNFRSF1B TNFSF11 TNFSF12 TNFSF8 TNK1 TNNI2 TOM1L1 TOP1MT TOP3B TOR1A TOX2 TP53BP2 TP53I11 TP53I3 TP53INP1 TP53TG3 TP63 TP73 TPP1 TPX2 TRAF5 TRAF7 TRAK1 TRAPPC12 TRIM15 TRIM21 TRIM23 TRIM36 TRIM42 TRIM62 TRIM69 TRIO TRIOBP TRIP10 TRIP13 TRIP6 TRPA1 TRPM1 TRPM2 TRPS1 TRRAP TSC1 TSEN54 TSGA10 TSGA13 TSKS TSLP TSN TSPAN15 TSPAN4 TSPYL5 TTC12 TTC23 TTC3 TTF1 TTI2 TTLL3 TUBA1C TUBB3 TUBB8 TUT7 TWF2 TXNRD1 TXNRD2 TYW2 TYW3 UBE2E1 UBE2F UBE3C UBE4A UBR4 UBXN2A UCHL5 UCK1 UFM1 UGDH UGGT2 UGT1A10 UHMK1 UHRF1 ULBP2 ULK1 UNKL UPK1A UPK3B UQCRC1 URI1 USB1 USHBP1 USP33 USP44 USP48 USP6 UTP25 VAPA VEGFC VENTX VHL VILL VIPR1 VMO1 VPREB1 VPREB3 VPS13A VPS28 VSTM1 VSTM4 VTI1B VWA5A VWCE WDHD1 WDR35 WDR45B WDR83OS WDTC1 WEE1 WFDC5 WFIKKN2 WFS1 WNK2 WNT6 WSB2 WT1 XAF1 XPO7 XRCC5 XRCC6 ZBTB3 ZBTB43 ZBTB46 ZBTB48 ZC3H12A ZC3H3 ZC3H7B ZCRB1 ZDHHC11 ZDHHC3 ZFP36L1 ZFP41 ZFP69B ZFYVE1 ZHX3 ZIM2 ZMYM5 ZMYND10 ZMYND15 ZNF107 ZNF132 ZNF142 ZNF143 ZNF146 ZNF154 ZNF169 ZNF175 ZNF180 ZNF19 ZNF230 ZNF274 ZNF276 ZNF304 ZNF331 ZNF354A ZNF394 ZNF423 ZNF44 ZNF446 ZNF460 ZNF467 ZNF48 ZNF488 ZNF491 ZNF501 ZNF512 ZNF524 ZNF540 ZNF544 ZNF556 ZNF573 ZNF577 ZNF581 ZNF583 ZNF593 ZNF597 ZNF600 ZNF606 ZNF652 ZNF668 ZNF677 ZNF678 ZNF688 ZNF691 ZNF696 ZNF7 ZNF70 ZNHIT6 ZPBP ZSCAN1 ZSCAN10 ZSCAN2 ZSCAN21 ZSCAN31 ZUP1

Column: DataSheet3.XLSX-Sheet1-Unnamed_1
Caption: CpG sites at 5 % Bonferroni correction (p < 1.99 × 10−6, Supplementary Table **S3**)  Click here for additional data file
Genes (89): AADACL2 ABCB1 ADRB2 API5 ARHGAP9 ASTN2 BRINP3 C19orf12 C20orf173 CCL17 CCL25 CCR9 CD101 CDH1 CDH18 CEACAM19 CEP97 CHODL CNTNAP4 CPSF6 CST8 CTR9 DACH1 DCDC2 DECR1 DMXL1 DR1 EDNRB EFCAB13 ENO2 EPHA2 ERGIC3 FGF8 FMO3 FOXP4 GPC6 GRIA4 HECW1 IFT140 IL33R INVS IPCEF1 JMY JTB KCNIP2 KIRREL1 KLHL8 LAG3 LAT2 LMCD1 LRATD2 LRRC23 LSM1 LTB MRPS14 MSR1 NBN NCOA7 NECTIN2 NLRP12 NOP14 NUP205 NXPH3 PEX12 PKIA PLAGL1 RAB3C RALGAPB RARG RCN2 RIOK2 RIPK2 RNF24 RUSC2 SDR16C5 SEMG1 SERAC1 SNRNP35 SNW1 STOML3 TMEM165 TMPRSS11B TSFM VPS53 XRCC2 YKT6 ZFP64 ZNF169 ZNF445

Column: DataSheet6.XLSX-Sheet1-Unnamed_2
Caption: correction (p < 4.63 × 10−7), of which 73 (84.9%) were negative (Supplementary Table **S6**)  Click here for additional data file
Genes (50): ATP5MC2 BIK CCNDBP1 CLXN CRIPT CX3CR1 CYP2E1 DHRS4 DHRS4L2 DHX38 FANCD2 FANCD2OS FOXI1 GNMT GPNMB GSTM5 HDAC11 HHATL HP HPR KIF25 KTN1 LST1 MRPL18 MRPS17 NAPRT OR2L13 PNMT PPP3CA PSMG1 RBP1 RCVRN RPL14 S100A1 SDSL SELPLG SERHL2 SLC67A1 SMN1 SNORC SOCS5 SPATC1L SULT1A3 SYCE1 TMEM119 TNF TP53TG3 TTC3 TYROBP ZSCAN31
